Gene lists read by software from the paper's tables and supplementary files (Rummagene). Names were converted to human gene symbols, whatever the organism studied; row order is not kept.

Genes (5): SMYD4 SMYD5 SMYD1 SMYD2 SMYD3
Column: fgene-12-699910.nxml--Unnamed_0
Caption: ESCA, LIHC, and STAD genes that are significantly related to SMYD family gene mutations (**Table 2**)  The top 10 ESCA, LIHC, and STAD genes significantly associated with SMYD family mutations (cBioPortal)SMYD1SMYD2SMYD3SMYD4SMYD5

Paper: PMC8322783
